Paper: PMC4720004
Gene lists read by software from the paper's tables and supplementary files (Rummagene). Names were converted to human gene symbols, whatever the organism studied; row order is not kept.

Column: fncel-10-00003.nxml--Target
Caption: Table **1**  Real-time PCR primersGluK1GluK2GluK3GluK4GluK5GapdhRpl19
Genes (5): GRIK1 GRIK2 GRIK3 GRIK4 GRIK5
